Source: Rummagene, which extracts columns of genes from supplementary tables. Genes are given as human symbols even where the study used another organism, and not in the table's order.

Genes (21): CBL, SRSF2, CEBPA, RUNX1, ASXL1, MPL, EZH2, DNMT3A, NPM1, IDH2, KIT, U2AF1, PDGFRA, TET2, TP53, CALR, IDH1, JAK2, FLT3, CSF3R, SF3B1
Column: 12920_2021_1145_MOESM10_ESM.xlsx-Amplicon_regions-Unnamed_1; 12920_2021_1145_MOESM10_ESM.xlsx-Coverage_data-Unnamed_1
Caption: Fig. S2. However, the low average depth-of-coverage of the MPL amplicon (AMPL117202, MPL exon **10**)  Additional file 10. Amplicon coverage. Sheet 1 shows the genomic sequences covered by each amplicon, whereas Sheet 2 shows the depth-of-coverage per amplicon for each of the samples across the two NGS runs

Genes (9): TET2, DNMT3A, RUNX1, ABL1, SF3B1, CALR, U2AF1, ASXL1, JAK2
Column: 12920_2021_Article_1145.nxml--Gene
Caption: variants remained. Subsequently, variants determined as sequencing errors were excluded. Ultimately, a total of **2**  Details of all NGS detected variants across the 10 clinical MPN samplesCALRJAK210, Overt-PMF06, PV08, Pre-PMF05, PV04, PV03, ETABL1ASXL1DNMT3ARUNX1SF3B1TET2U2AF1rs371246226

Paper: PMC8760696
